Paper: PMC6612640
Gene lists read by software from the paper's tables and supplementary files (Rummagene). Names were converted to human gene symbols, whatever the organism studied; row order is not kept.

Column: ACEL-18-e12957-s001.docx-1-Gene
Caption: for TH9 polarization at least up to 5 days of the culture period (Figure **S1**)  Click here for additional data file
Genes (143): ABLIM1 ABTB3 ACE ACSS1 ADA2 AGO4 AKAP13 AMIGO1 AP1S2 APBB1 APBB1IP ARHGEF1 ARHGEF18 ASPM BACH2 BCAS3 BCL11B BCL9L BRD3 C16orf54 C16orf86 CABLES1 CALCOCO1 CAMK4 CBFA2T2 CBLL1 CBX5 CD27 CD59 CD84 CD96 CDCA7 CDCA7L CDR2 CHMP1B CLCN3 COG4 CRTAP CSNK2B CTC1 CUX1 DAAM1 DAPK2 DGCR6L DPYSL2 DYRK2 EEIG1 EPB41 EPHX2 ERBIN EVI2A FADS1 FCGRT FCMR FYB1 GIMAP6 GNG7 GPR18 GPR52 H2AZ2 HEMGN HERC2 HIPK2 HIVEP2 HP1BP3 IKZF2 IL17RA ITGA5 JAK1 JAML KIAA0513 KIF15 KLHDC2 LAPTM5 LBH LDLRAD4 LEF1 LNPEP LRRC8D MADD MAN2A1 MBNL3 MBP MCUB MFGE8 MPP7 NAP1L4 NIN NLRC5 NLRP1 NT5E PACS1 PAN2 PCMTD2 PDE3B PDE4D PDP1 PHACTR2 PIK3IP1 PPP2R5C PRKACB RAB37 RASA3 RASSF3 RCAN3 RCSD1 RETREG3 RICTOR RIPOR2 RNASEH2B RPL13A RPLP0 RTKN2 SARAF SCML4 SEPTIN6 SEPTIN9 SH3KBP1 SIGIRR SLAMF6 SMG6 SNRK STK38 SYNE1 TCF7 TECPR1 TMSB4X TMT1A TP53INP1 TRIO TTC39C TULP4 UBL3 UCP2 VAV3 VSIG1 WASHC2C WIPI2 YPEL2 ZC3H6 ZFP36L2 ZNF154 ZNF671

Column: ACEL-18-e12957-s001.docx-2-Gene
Caption: for TH9 polarization at least up to 5 days of the culture period (Figure **S1**)  Click here for additional data file
Genes (182): ACTB ADAM19 ADD2 AFDN APBA1 APOL6 ARID3B ARID5A ARPC5L BMAL2 BST2 CCDC59 CCR1 CCR2 CD40LG CD58 CDK6 CEACAM1 CGAS CHCHD10 CHORDC1 CHRM4 CHSY1 CISH COX17 CRYBG3 CSF1 CSF2 CSTF2 CTSC CTSW CXCL8 CXCR4 CYTIP DENND3 DESI1 DGKG DNAJC6 DOK5 DUSP6 EBNA1BP2 EGR1 EHD4 EIF2AK2 EIF4G1 ELL2 ELOC EMILIN2 EMP1 ENO1 EPHB1 ESF1 FAM3C FGFRL1 FN1 FOSL1 FRMD4B FURIN GADD45GIP1 GNAL GNGT2 GPT2 GREM2 GZMB HAVCR2 HELZ2 HEMK1 HK2 HSP90AB1 ICAM1 IKZF4 IL18RAP IL2RA IL9 IRF4 JAKMIP1 JAM2 JUNB KIAA1217 LAP3 LDOC1 LIF LRFN4 LSM6 LTA LUC7L3 MAF MAN2A2 MAP1A MAPKAPK3 MB21D2 MIX23 MRPL32 MRPL33 MTCL3 MTHFD1L NDFIP2 NDUFAB1 NDUFV2 NFKB2 NFKBIE NIBAN2 NOL3 NR4A3 NUP58 OAS2 OSM PCSK6 PELO PER2 PES1 PHB1 PHLDA1 PICALM PLP2 POLR3E PPFIBP1 PRDM1 PSMG1 PTGFRN PUM3 RAB11FIP1 RAD23A RALB RANBP1 RASGRP4 RCAN2 RDH10 RGS16 RIOX2 RNF213 RSAD2 RUNX3 SAMD10 SAMD9L SAMSN1 SDC4 SEC61A2 SEMA4A SLAMF1 SLC1A5 SLC26A4 SLC38A5 SLC41A2 SLC9A7 SNRPA1 SOCS1 SOCS3 SPAG1 SPTY2D1 SRM SRPRB SRXN1 STARD4 STIP1 STRIP2 STX3 TAB2 TANK TBC1D24 TFRC THG1L TIAM2 TIPIN TMEM65 TNFRSF8 TNFSF10 TNFSF14 TNS4 TOMM40 TPM4 TRAP1 TSPAN18 TXLNA ULBP1 UPP1 USP18 WARS1 WNK3 YARS1 ZBTB32 ZNF267

Column: ACEL-18-e12957-s001.docx-3-Gene
Caption: for TH9 polarization at least up to 5 days of the culture period (Figure **S1**)  Click here for additional data file
Genes (18): ADAM19 ATF3 CCL3 CCR1 CCR2 CD86 GZMB HK2 IL18RAP IL1R2 IL21 IL23R IL2RA LAG3 PRDM1 TNFRSF4 TNFRSF8 TNFRSF9

Column: ACEL-18-e12957-s001.docx-4-Gene
Caption: for TH9 polarization at least up to 5 days of the culture period (Figure **S1**)  Click here for additional data file
Genes (17): ATF3 BSPRY CCL3 DUSP5 GPT2 GTF2IRD1 HK2 ITPKA NAPSA NFIL3 PFKFB4 PIP5K1B PRDM1 SETBP1 TBC1D8B TNFRSF8 VEGFA

Column: ACEL-18-e12957-s001.docx-5-Gene
Caption: for TH9 polarization at least up to 5 days of the culture period (Figure **S1**)  Click here for additional data file
Genes (7): ADM2 CDKN1A DDIT4 FN1 FURIN HK2 VEGFA
